Paper: PMC11011939
Source: Rummagene, which extracts columns of genes from supplementary tables. Genes are given as human symbols even where the study used another organism, and not in the table's order.

Column: ijms-25-03821.nxml-Table_3-Immune-Related_Factors
Genes (5): CD4, CD8A, CD47, CD274, NCAM1
